Paper: PMC10190189
Gene lists read by software from the paper's tables and supplementary files (Rummagene). Names were converted to human gene symbols, whatever the organism studied; row order is not kept.

Column: KEPI_18_2196656.nxml--Symbol
Caption: A-BS/BN. This region is located less than 3 kb distal to the gene NRN1 (**Table 3**)  Genomic features and annotation of DMRs with the lowest p-values (FDR ≤ 0.6)NRN1-FESRCC1U6VWA8FAAP24STKLD1TRMT61BVSIR
Genes (8): TRMT61B, NRN1, FES, RCC1, FAAP24, VSIR, VWA8, STKLD1
